Paper: PMC11547111
Gene lists read by software from the paper's tables and supplementary files (Rummagene). Names were converted to human gene symbols, whatever the organism studied; row order is not kept.

Column: ijms-25-11566.nxml-Table_3-Gene_ID
Genes (38): ACLY ALCAM ANLN ANPEP APOL1 CD52 CD83 CDK15 CPXM1 DEFB1 GBP1 GBP4 GPR183 GSTM5 H1-5 H2AC11 H2BC14 H3C2 IL1RN LGALS12 MAMLD1 MSR1 MTARC1 PARVG PC PFKFB1 PGAP4 PLEKHA6 PTPRU RRM2 SIPA1L2 SLC19A3 SLC25A26 SLC4A4 SLC7A10 THRSP TM7SF2 TOP2A
